Paper: PMC11233564
Source: Rummagene, which extracts columns of genes from supplementary tables. Genes are given as human symbols even where the study used another organism, and not in the table's order.

Column: 41598_2024_Article_65928.nxml-Table_1-Gene
Genes (8): TFG, KIF25, SPAST, CDK4, CDKN2A, DIP2C, CDKN2B, E2F1

Column: 41598_2024_65928_MOESM2_ESM.xlsx-1814_genes-Gene
Genes (1803): CHTF18, SFT2D1, PPDPF, CBY1, AGPAT4, CAPNS2, OSBPL2, LPIN3, CGNL1, SLC32A1, SNU13, SLC43A2, NIPSNAP3B, LDHAL6B, CLDN6, RNF40, TPD52L2, TBC1D21, ECI1, USP17L26, SLC7A5, SLC7A10, PITPNA, EIF3D, SBK1, TLE2, KIAA0513, ZDHHC11B, PARVB, MRM3, TLN2, POLR2C, SMYD4, USP17L13, ECHS1, NPIPB13, PDE10A, CACTIN, TST, CRAMP1, RPN2, SMDT1, RRAD, SLC9D1, ANTKMT, NSMCE1, EFCAB8, TAF1C, FAM234A, VPS9D1, PDGFB, PRR14, CREB3L3, PARD6B, ZDHHC1, OR1R1, DPYSL4, SOX18, BRME1, RHOT2, CLMB, CHKB, SH2D7, BCL2L1, ITGAE, MYO1E, HNF4A, SPIRE2, NPIPB12, MRM2, CSE1L, ADA, ZNF48, SMC2, LUC7L, CIMIP4, C6orf118, SLC27A2, PWWP2B, QKI, EXOC3, MT1M, RLN3, ZNF276, FIMP1, PSMA4, GEMIN4, SGSM2, BHLHA9, PGAP6, ADSS1, CDC42EP1, DAPK2, GTPBP1, ZNF564, ADGRG5, MROH8, SGF29, C16orf54, ING1, CCDC154, SHC4, MAP1A, FAM209A, GGA1, PSMB10, NOXO1, MAPK8IP3, TEX22, USP50, PATL2, MT1G, RBBP8NL, TAFA5, PRR5-ARHGAP8, ZNF705D, WFDC3, PRRT2, PROCR, YTHDF1, TOP1, UBE2V1, RBL2, MICALL1, PHF5A, S1PR4, OR1A1, ADAP1, DBNDD1, SNRNP25, SPATA33, TP53TG5, UNC93A, TGIF2, ASXL1, SPACA7, CELSR1, MAPK12, CKLF-CMTM1, CCNB2, COPS3, TCEA2, USP17L17, RIBC2, USP17L24, ACSS2, FAHD1, NOD2, GOLGA6D, ADAD2, BEST2, ICE2, FOXF1, STMN3, PANX2, MRPL28, TEX29, CERK, MMP11, ZFP90, GTF2H5, INF2, KIAA1755, CYTH4, CC2D1A, SULT1A4, TMEM176A, ZFYVE19, PDRG1, MNS1, DNASE2, SETD1A, H2BK1, WDR27, HCFC1R1, SUSD2, THSD8, ATCAY, SYCE3, PKIG, LINGO1, LMBR1, EDC3, SLC12A4, ACOT8, FZR1, BRICD5, LMF1, PPP4C, YJU2, PRKAG2, ATP4B, DRC11L, DEFB130A, MEI1, SERPINF2, MGAT3, GPR31, NPIPB8, WFIKKN1, LIME1, GNAZ, PML, PEPD, SIN3A, PRSS51, FAM227A, GIMAP2, WDR81, NOC4L, SRR, NDUFA6, MPG, CYLC2, OCSTAMP, OR3A2, IDI2, RPH3AL, ISL2, GATA5, CRELD2, BANP, SULT4A1, MATK, BRD1, USP17L23, EIF5AL1, NUDT19, JUNB, EMC8, ZNF136, CIAO3, PSMG3, NUP50, CRIP1, FAM209B, GPT2, TUBGCP3, CES1, SYNGR1, RBM33, ZSWIM4, SIRAL2, GOLGA6C, GNA11, HERC1, EFCAB6, CKLF, ZNF467, FOXC2, SSTR3, DRC7, ADGRG3, SLC66A2, COPS2, GUCD1, TXNL4A, KREMEN2, PAGR1, PLAGL2, ACAT2, ADM2, ADAM8, STOML1, PEAK1, MMP9, IRX6, ZNF823, GINS2, SULT1A1, CRABP1, CFAP20, CIAPIN1, APOBEC3B, RCN2, SPNS1, GPATCH1, ZNF862, NOM1, TAOK2, TRPC4AP, IDI1, SULT1A2, GRIFIN, KLHDC7B, CPNE1, ALDH1A2, SAMM50, C20orf204, SLC35H1, MT4, USB1, GIMAP1-GIMAP5, ZSCAN10, SLPI, ZDHHC7, NIPSNAP3A, IFT27, KIAA0930, SHISAL1, SYTL3, WDR76, SPPL2A, PLXNB2, PRR35, STK4, MAPK8IP2, ASPA, COTL1, ELFN1, DDX27, JPH3, PTPRN2, NECAB3, GRTP1, IRF8, NEIL1, PTPN9, CHMP1A, NNAT, PDCD6, LPCAT1, PTPRT, PSMA7, GDPD3, SRMS, ZNF555, SPINT3, KIAA1671, LACTB, TTLL12, OR13D1, ZNF442, CYLD, MTCL2, DCTPP1, MPST, SDHA, FOXB1, RABL2B, ASF1B, RGL4, TBC1D2B, ETFA, MYH7B, PNPLA3, ARHGEF10, LAMA5, KCTD13, CTRL, SYNJ2, ID1, CCN5, SLC6A3, DEFB135, IER2, GFOD2, TAF4, WDR24, LOXL1, C20orf173, EDC4, SNAI1, SPG11, SREBF1, KCTD17, CHLSN, C8orf74, NUPR1, GREP1, TSC2, NFATC2, WFDC13, GIPC3, MAP2K2, CLPTM1L, C16orf86, CSNK1E, MAFK, CIMAP1B, PDCD5, ABCC11, WDR90, ERMARD, TIMM13, CTNS, DIP2C, CUL4A, GRAMD4, PKMYT1, WFDC11, EVL, PHF21B, OR1D5, SOX1, ADGRE5, UBE3C, NPIPB11, NAGA, CEMP1, YJU2B, CYP1A2, OR13C3, DNMT3B, ARSA, OR13C2, OR1D2, DLGAP4, HIC1, CES4A, ZNF799, MICALL2, MFAP1, NPTXR, KLHL36, CES3, NFATC2IP, WFDC2, LSM14A, TPPP, TAGAP, DCUN1D2, ZNF775, LRRC14B, TLE5, C19orf53, BOLA2-SMG1P6, ELOB, TAX1BP3, TIMM22, WFDC8, ACSBG1, HM13, CRISPLD2, MAP3K4, XKR6, TBL3, TSPAN3, ERGIC3, COMMD7, PRSS41, PRSS27, TMEM179, SPSB3, EIF6, LONRF1, CBFB, ZNF507, RBFA, UPK3A, ATP2A3, UQCC4, TRIOBP, MAFB, RASA3, NMRK2, LBP, TRMU, TGIF2-RAB5IF, TMEM204, ARL2BP, ZNF511, THOP1, TDRD12, STX4, CDK5RAP1, MTG1, ZDHHC14, GTSF1L, C13orf46, PARD6G, GSTT2, SNX33, SOD2, DMTN, NME4, TSNAXIP1, DNAJC5, SELENOO, ZNF440, WNT7B, GMEB2, AKT1, PCIF1, RPS19BP1, SGK2, TYMP, MAPDA, SLC13A3, FITM2, RFX7, SMG6, VPS53, MTMR9, SERHL2, STAU1, SLC22A3, HCK, KLHDC4, CACNA1I, CX3CL1, HSBP1L1, PAFAH1B1, RBL1, NETO2, SLC38A8, IRX4, VENTX, FAM227B, TUBGCP2, GATA4, GTPBP4, SCARF1, IGLL1, GHRH, PRTG, H1-0, DDTL, TEDC2, CEBPB, BHLHE23, RHPN2, CMTM1, CBX7, SPINT4, FBXO22, ADIG, UBE2C, FBXO25, EPPIN-WFDC6, MNT, MT1X, CMTM2, MIF, DRC4, FBLN1, C22orf23, TNFRSF13C, SCAND1, PINX1, COL9A3, CACNA1A, RPL13, KIF26A, ARID3B, LMNB2, CELF5, CA7, ZNF646, PSMB1, MMP2, NTN3, KCTD15, ZNF709, IDH3A, PALM3, TRADD, OR3A3, CLN3, BPIFB1, TUFM, WFDC10B, ZNF70, FOXS1, LPCAT2, SPATA22, TBP, ZNF791, VPS18, TOP3A, INTS1, MMP25, TRIR, ZFAND2A, GIMAP6, TP53BP1, USP17L29, SPRN, BMP1, TULP4, PKN1, GDF5, SLC6A19, TPSAB1, ULK3, TRARG1, SUN5, SERINC4, APOBEC3G, GBX1, SLC6A18, MPC1, SLC12A7, DERL3, PRKAR1B, HOOK2, SACK1D, MAP1LC3B, CHST12, ESYT2, RPGRIP1L, PICK1, NUP93, NHLRC4, ESRP2, CCDC33, TMPRSS6, LRRC75B, TRPV1, MIOX, DOHH, DEFB134, NEDD4, EEF1A2, ZNF423, ZNF605, SIRT6, MAN2C1, ZNF878, FARSA, PDXP, CPT1B, UBE2Q2, WFDC10A, SEMA7A, WDR37, NFIC, MLYCD, FBXW9, NCF4, SEPTIN3, TTLL1, PGP, LRP3, KCNS1, SAMD10, RBPJL, STX1B, NCAPH2, MYO15A, AFDN, WFDC5, HYKK, CAMKK1, USP17L22, RNASET2, KCNG1, BIK, BBS2, PTK6, SPMIP8, NPIPB6, FHIP2B, GGTLC2, TNNC2, ELOF1, ZNF764, ZNF469, ZNF563, SHANK3, HDC, RFLNB, HRURF, AKTIP, SEPTIN1, CCDC102A, TTYH3, MYH9, SCART1, GIMAP5, GID8, TPX2, ZNF280D, OR1E2, SLC22A1, PRSS33, WDR86, DDX17, TRMT1, FLYWCH1, PHKB, DLL4, BCR, CCR6, RSPH3, NUBP2, MCF2L, RHOV, SECISBP2L, MLC1, ZNF433, USP17L27, CD19, USP3, RARRES2, HMG20B, MCAT, RASGRF1, CABIN1, NCOA6, APOBEC3D, BRD7, BOLA2B, PERCC1, FBXL16, APOBEC3C, ARHGAP40, CBX6, BTBD6, METRN, WTAP, TOB2, ZG16, EMC6, PDPK1, ZC3H18, DHX35, CRK, THBS2, HEATR3, LIPC, NCBP3, CCDC85C, SNX9, ZNF341, NXN, PPIP5K1, NKD2, RAX2, CEBPG, CDIPT, CALY, ARHGAP8, PEDS1-UBE2V1, LCMT2, PHF20, OSGIN1, ASIP, ATP6V0D1, DPP6, DDX28, TTLL8, ZNF785, RAMACL, DPM1, TPTEP2-CSNK1E, CRYBB3, CHPF2, DENND6B, SLCO4A1, CD40, CDH3, ABR, SNX21, IRX3, FASTK, TRIP13, GFER, SLC22A2, CASKIN1, BRF1, MOV10L1, TRIM69, GADD45B, PTGER1, IGF2R, PPARA, SPO11, FRMD5, KCNK15, PRR5, LHFPL7, ZNF490, ZBTB42, POLR2F, ATP11A, GNG13, P2RX1, TP53TG3, DYNLT2, NKAIN4, RNF114, APOBR, PACSIN2, CTNNBL1, ZNF280A, GTF3C1, MNX1, TBC1D22A, AQP9, ADORA2A, CALR, APOBEC3A, CTDSPL2, LGI3, ADAM10, LPA, USP17L18, FBXO31, ZNF629, SCO2, PLG, ACTR3C, LAMP1, MTHFSD, DRICH1, ZNF205, FDFT1, TP53RK, PLA2G15, MAFF, PUS1, ZCCHC14, MAPK11, DNAAF1, ZNF44, DNAJA2, MRPL54, STRA6, NKD1, TMEM219, DEFB116, EIF3J, C19orf67, NUDT21, HNRNPA1L3, AMDHD2, THOC6, IREB2, RIPOR1, IFT52, BCAS4, LCAT, GDAP1L1, JMJD8, DNAJA4, KBTBD11, MT1F, KIF25, SLC4A2, PHETA2, SALL4, ZNF768, SYCE2, ULK1, PHYHIP, RALY, F10, APH1B, MRGBP, ZNF688, CEP72, PNPLA5, SMIM45, RAP1GAP2, BAIAP3, SMC1B, EIF2S2, NOS3, DUS2, MED9, REM1, IL21R, CLBA1, USP17L21, USP8, SEPHS2, TCF20, RANGAP1, PACS2, FLII, NTSR1, CARD10, GSG1L, AGRP, SLTM, KATNIP, ATP6V0E2, RPS21, YWHAB, MYLK2, CYP1A1, GNG14, CD2BP2, JPH2, ZNF625, ACTL10, ZNF77, EEF2, NACC1, NOL3, RPS27L, SPG7, PEMT, NPW, L3MBTL1, TEDC1, CSPG4, SALL1, REPIN1, TDRP, MSRB1, ECSIT, ZBTB46, DMC1, MYBL2, USP17L30, ZNF439, PDIA2, PVALB, YWHAE, KNDC1, ADNP, TRPV3, HELZ2, GNPTG, CDK10, SH2B1, STUB1, C2CD4A, LRRC27, ABCF2-H2BK1, RBM12, SNX8, MANBAL, CCL17, CLCN7, CTSA, XRCC2, GTF2A2, ARFRP1, CAPN15, C1QTNF6, ADPRHL1, VPS13C, ARHGEF7, PDGFA, OGFOD1, PCMTD2, FOXL1, CNBD2, FOXL3, ITGAL, EML1, CHCHD10, IL32, MAS1, SMPD3, ZNF763, CCDC78, FBXL8, RTEL1, ADAMTS17, ANKRD10, CSK, RPA1, RIMS4, BLK, LRCOL1, ZNF700, ATP2A1, TCP1, GABPB1, CIB2, MAP1LC3A, FNDC1, MCTS2, PSTPIP1, POLR3H, XKR7, AHCY, ZNF491, SLC7A6, USP17L11, SPN, GNAO1, GALK2, RP1L1, USP17L25, CACNA1H, RAC2, TSR1, MMP24, COMMD4, ABHD16B, RTL6, TAB1, SBF1, WDR88, TM9SF4, SFTPC, CYP2D7, PRSS22, BPIFA2, SREBF2, PIGT, ZNF747, VPREB3, TGM7, DUSP15, BPI, SERF2, RAB5IF, EXOC3L1, SMIM44, UNCX, TNFRSF6B, SNRPD3, ALDOA, SDC4, NCOA3, FAM86B1, CCDC134, CCNF, SLC12A5, IQCE, TOMM22, RPUSD1, HYPK, PRAP1, CTSB, PDIA3, SEMG2, NOL4L, SFTPA2, MAPK3, DOK4, PRSS21, HSF4, BCL7C, OR13C8, CLN8, E2F4, SGSM1, OPRL1, SERINC3, DLL1, RGS11, IL27RA, GPER1, RILP, USP17L10, CKMT1A, GIMAP7, GSTT2B, AHRR, HDAC10, EIF3B, NDUFB10, CDH22, RPS6KA2, TBC1D10B, RALGAPB, SCAMP5, DNASE1L2, MCRIP2, TMEM255B, SYNGR3, UPB1, CATSPER2, GAS6, NPRL3, ELMO3, CDH16, SKIC8, NUDT18, AOC1, HS3ST6, B3GNT9, ASB10, NCLN, BOLA2, RPL3, EIF3C, A4GALT, MBTPS1, ORAI3, UTF1, USP17L20, NRN1L, ZNF771, DPH1, APOBEC3H, TLCD3A, GOLGA3, OR1E1, ZNF627, RAD23A, IL2RB, PRPF8, TRABD, RHBDL1, LRRC61, HBA1, KCNQ2, IFT140, NHERF2, GALNT11, EIF3L, CEBPA, ZFR2, SH3BP1, IRX5, DOC2A, DHPS, DSN1, CMTM4, TOX2, CSF2RB, CKMT1B, FANCA, ZNF512B, LYL1, HIRIP3, GALNT9, COQ9, ATP9A, MAZ, CCDC127, TUBGCP4, LGALS2, CHMP4B, NT5M, PLD4, CCM2L, FAAP24, MINAR1, SIVA1, NCAPG2, GTSE1, FAM86B2, C15orf62, LKAAEAR1, CIMAP1C, R3HDML, ABCF2, CEP170B, TP53INP2, SRCAP, SAMHD1, ADAMTS7, CPNE7, BPIFB2, ACD, SPECC1L, ABCA3, GNG7, VPS35, DPEP2NB, SLC6A2, NUTF2, DIRAS1, RIPOR3, MOCS3, RFX1, STK32C, POLR2M, CFAP97D2, ZNF844, GET3, SCAMP2, CPNE2, BRAT1, NFAM1, PROZ, SUN2, PLLP, MRI1, PIGBOS1, P2RX5, SHISA8, NAE1, TOMM34, ATP6V0C, CENPM, KATNB1, MT1B, C20orf203, FOXRED2, BPIFA1, CHAC1, CCPG1, CEP250, MYL11, CYP11A1, ZNF443, HBA2, WDR83OS, PRSS55, ANKRD11, POLE, CBFA2T2, ACTR5, MRPL36, PRPF6, PRKACA, BPIFB4, TPSD1, PODNL1, CEP43, SNTA1, ZNF20, MEIOB, ZCCHC24, RPRD1B, OR1G1, GCAT, NKX6-2, GIMAP8, ZNF598, TMEM265, ATF4, TPPP3, USP17L7, TBX6, RAI1, DEFB121, SPAG4, PXMP2, ZMYND11, ZNF441, UBL7, MTA1, SHD, WDR83, PSME3IP1, PI3, GGT1, APBA3, B4GALT5, KIF3B, NLRC5, TTPAL, HSDL1, RPL3L, DDX51, GGT7, LARP4B, OR3A1, ZNF746, SSTR5, REEP4, ZNF334, SIAH1, MAST1, MATN4, PDCD2, RASD1, ZNF213, CLUH, SRRM2, RNF32, BMP7, WFDC6, RABEP2, ZNF319, DYNC1LI2, ABCC12, FAM219B, MT2A, CCL22, XRCC6, SLC39A3, CBLN1, KMT2C, NECAB2, SMARCD3, ARFGEF2, NFIX, TMEM184B, PAXIP1, ZNF556, ZNF511-PRAP1, GID4, SERPINF1, C1QTNF8, SLC2A4RG, MINDY2, LLGL1, WBP2NL, MT1A, MPRIP, SLX1B, XPO6, KCNG4, GADD45GIP1, TLE6, DRC3, BIRC7, USP17L15, RGS19, TGM5, ZNF335, GIMAP1, IL27, ANXA2, CETP, CA12, USP17L2, SMIM24, RSPRY1, SPATA25, USP10, SLC9A5, BPIFB6, OGFR, TLCD2, LIAT1, CNEP1R1, SNUPN, TEX9, ELFN2, SACK1C, FBRSL1, SPINT1, PIERCE2, SULT1A3, CNPY1, METTL16, HR, ENKD1, DPEP1, ADNP2, CNN1, DNAAF4, EZR, ZFPM1, ANKRD27, WFDC9, DNAJB6, SLC17A9, ZSWIM1, COX4I2, MYL9, DBNDD2, ZMYND8, ALKBH5, IGLL5, TERB1, RGS9BP, TIPE3, DEFB130B, CPLX3, HMG20A, CIBAR2, NPBWR2, USP17L19, UQCC1, KCNB1, NFS1, DEFB136, CHRNA4, VSTM2L, PXMP4, GSE1, DCAF15, DEFB119, COX5A, EBI3, F7, ACTR3B, IL17REL, N4BP1, PTGIS, ABCB8, PRAME, TFG, RTBDN, C16orf95, TGM2, FBXL19, ZNF668, MORF4L1, PIAS4, CRYGN, NPIPB7, TERT, P2RX2, ZNFX1, CRYBB2, SYS1, EP400, SOX10, SGTA, SOX8, HASPIN, CSDC2, ATXN10, TRAF7, ZBTB7A, CHRNA3, SLC7A6OS, CHRNA5, ADGRA1, PKDREJ, KCNH2, PNLDC1, GRK1, RPL38, PYGO1, SEZ6L2, SRSF6, TTC38, UBE2I, POLDIP3, SCUBE1, TTLL9, GNA15, CA5A, NEIL2, CMTM3, SLX1A, ITFG1, PHKG2, TUBGCP6, GET4, RBM39, DEFB124, CORO1A, NANOS3, GPR146, MYT1, SUN1, SLC2A11, JOSD1, TLCD3B, NUDT1, CABLES2, FBXL22, MSLN, EDEM2, ERICH1, TMEM176B, MAD1L1, APOBEC3F, TFAP2C, ZNF57, OR13C4, SULF2, POFUT1, TTI1, CLK3, RAB40C, SLA2, CHFR, ATG9B, CFAP119, USP17L5, MT1E, TPM1, MYZAP, ROMO1, DRG2, MYO1C, CHRNB4, IMP3, LSM14B, LONP2, NME3, ITCH, TEKTIP1, AXIN1, DPY19L3, BAIAP2L2, MIEF2, SS18L1, PHAF1, GCOM1, GPR132, NPIPB9, PLCG1, DNAJC17, TENT4B, FLCN, PPIF, TMED3, MVP, AGAP3, ZG16B, RNF151, ZNF69, ASIC3, E4F1, MTG2, ARFGAP1, CSNK2A2, PAOX, MFNG, SLC12A3, NRG4, ANKRD34C, HERPUD1, MEAK7, NCOA5, MPPED1, CHD6, JAG2, TNPO2, KRABD3, ADCY7, ACP5, OR13C9, RORA, NDUFS6, KCTD5, EYA2, CRIP2, PARVG, ELMO2, RTN4RL1, JPT2, THAP11, ACR, BRD9, TELO2, DDX39A, WFDC1, ZSCAN29, HBQ1, EMILIN3, USP17L28, MT3, ARHGDIG, ATP5MGL, BICDL2, MFSD12, ACO2, FTO, KCNG2, TMEM184A, PRMT7, EPB41L1, TRPM7, MRPL18, IL4R, SLC9A8, CEP89, CCDC91, HBM, EIF3CL, SFTPA1, TCFL5, TFDP1, HAGH, CHAMP1, PPP1R16B, DYNLRB1, RAB36, SPATA2, RHBDF1, AP4E1, CES5A, ZNF554, E2F1, PABPC1L, EME2, FLYWCH2, DNAAF5, SPATA2L, KCTD19, RNF111, FHOD1, INSIG1, PACRG, TSPO, CES2, RAB8B, YPEL3, KIFC3, IGFALS, FRMD1, C14orf180, ARFGAP3, SERAC1, CTF1, FSIP1, DAPK3, STRC, OR1A2, RANBP10, PHF10, AHNAK2, PTPN1, TSR3, UCKL1, ZC3H7B, MISP3, TOM1L2, MAPRE1, GALR3, SOX7, ATPAF2, TLDC2, ZNF653, ALG12, DPEP3, GSS, TPSB2, SHPK, TNFRSF12A, TMEM181, PLEKHG4, GCDH, SLC2A10, ZBED4, GCNT3, PCID2, SRC, PPCDC, MAN2B1, MMP15, PMM1, SMOC2, CNGB1, FUOM, DYNLT1, BPIFA3, ZHX3, AAR2, C22orf15, MLST8, BNIP2, CLDN9, FAM81A, ANKRD24, TBXA2R, DESI1, C16orf78, ISLR2, FBRS, TCF12, PLA2G6, CTSH, SMARCB1, DIDO1, LGALS1, PRDX2, PKD1, FAM120B, CFAP46, LYSMD4, QPRT, DECR2, RAB26, CHD9, ZDHHC11, SCAPER, TPSG1, C2CD4B, CARMIL2, PPP6R2, MMP24OS, TBC1D24, CTCF, SLC7A9, DLGAP2, LAT, RNPS1, ATP2C2, DDT, TEF, EPPIN, NDRG3, AMFR, MIEF1, RRP7A, CYP46A1, TK2, BPIFB3, HHIPL1, ATXN2L, UPF3A, UNKL, MPI, GSTT4, CYB5R3, OR13C5, ZNF689, PEDS1, CDPF1, ADARB2, CDH1, DNAL4, TMEM266, PIM3, PIP5K1C, HSD3B7, HRH3, HAGHL, PLD6, MYOM2, ANKLE2, CACNG2, CHST8, GALNTL5, VIPR2, B2M, TJP3, EN2, RAB11FIP3, ZGPAT, NUDT14, PTX4, SLC9A3, ADGRG1, INO80E, MT1H, PIGQ, TTLL2, CENPT, CYP2D6, TMEM121, ADGRL1, CTDP1, NOL12, WFDC12, SLC35G5, MRPS34, GGT5, PAQR4, DAND5, RNASEH2A, BEAN1, TMUB1, DNTTIP1, CIAO2B, GLOD4, GIPC1, ZSWIM3, PIGU, LMF2, NEURL2, INPP5K, EID1, RPS2, COX19, SAMD1, PPP1R14D, FAM167A, OVCA2, PRMT2IP, METTL26, ISLR, SEMG1, SLC16A8, TMEM242, HSD11B2, COX4I1, KDELR3, GCNT7, GIMAP4, STX10, KCNJ4, HSBP1, NFATC3, ANKRD54, FNDC11, KLF1, DEFB118, PGAM5, MMP17, PIGB, TERB2, CDK5, ADRM1, RHEB, SNX20, ELL3, CDCA4, INPP5A, LFNG, DACT2, HBZ, MATCAP1, SHH, PARD6A, CCDC92B, DEFB123, USP17L12, C6orf120, RPP25, TMEM208, ASPHD1, COL20A1, CYP2W1, AMZ1, LMAN1L, NTHL1, NUB1, HTR5A, KIF22, BLCAP, PRDM7, PSKH1, PDP2, LRRC36, C20orf144, CDC16, ATP9B, DYNC2I1, PLTP, OSER1, DPEP2

Column: 41598_2024_65928_MOESM2_ESM.xlsx-1814_genes-Translocation_Partner
Genes (17): KMT2A, ALK, EWSR1, MYB, BRAF, ETV6, NR4A3, ROS1, MYH11, ERG, DNAJB1, BCL6, IGH, TRB, SSX1, COL1A1, NUP98

Column: 41598_2024_65928_MOESM2_ESM.xlsx-2_Healthy_PCG-Gene
Genes (1778): NLRP11, EML2, ZNF615, AGAP4, LDB3, ZNF888, ZNF227, PCSK2, KLF13, YIF1B, FMO5, NBPF11, ZNF43, MPV17L, APAF1, ZNF30, FBXO27, GJA5, ZNF729, GNA14, NLRP13, ISM1, PSMA8, DGKQ, IDH3B, APOE, TNR, ZNF761, SIGLEC16, ZNF599, APOC1, UBA2, PRMT1, NMUR2, RPL13A, TLE4, CEACAM6, ZBTB45, OR4C15, PECAM1, RMI1, KAT5, ZNF677, ZNF107, HNRNPUL1, GRWD1, ZNF526, ESF1, ZNG1A, POLR3F, ABHD3, FLRT3, LRRC4C, DBP, BCKDHA, GNPTAB, SCRT2, FAM170B, ZNF224, MARK4, ZNF420, ZNF461, PTCH1, POU2F2, SPINT2, TSKS, PDCD2L, GREB1L, SLC25A3, ZNF578, CD300LF, ANPEP, PPP1R12C, PSG2, SMOX, U2AF2, PRCD, SIGLEC9, NINJ1, ZNF428, C12orf42, CEACAM16, NLRP12, PYGB, ZNF525, PTPRA, CD300LB, UBE2M, FRMD3, ARPIN, SOCS3, TUBGCP5, KLK14, CHST9, IFNL4, FZD10, ZNF571, SPATA31A3, C5AR2, ZNF239, ANKRD34A, SHKBP1, IFIT5, C10orf71, CCDC47, NUTM2G, CST4, RSPH6A, TNNI3, RNF157, POLR1G, CDS2, GNG8, PPP1R15A, SRP68, DEFB128, TRAPPC4, KCNA7, CDRT4, RASEF, PSMD8, TRIM47, ZNF566, ZNF679, KIR3DL3, GGA3, MSANTD3-TMEFF1, CSNK2A1, OR4A47, RBBP8, ZNF547, EPS8L1, NT5C, FLT3LG, LRRN4, HAO1, GH2, ASPN, PARPBP, NRSN2, HMBS, CIMIP1, FBF1, MYADM, LILRB3, CXCL17, LIPJ, SPHK1, KLK15, FAM25G, CEACAM20, DSTN, DMRTC2, PRR19, PNMA8B, FGF21, CLEC18A, SOX12, KLK9, SIGLEC11, CASKIN2, STAMBPL1, NUTM2D, C20orf202, ZNF169, PNMA8C, ICAM2, MYO15B, ANKRD20A1, PRKACG, ZNF235, IZUMO1, ITPKC, SIRPA, NPHS1, PPP1R13L, PEX11B, GDF2, NLRP7, LRRC18, GH1, NHERF1, SLC17A7, MYOCD, RFPL4A, FUT2, GLT1D1, PTEN, TRIB3, PRPF31, MIB1, ZNF579, ZNF836, NR1H4, ZNF831, TGM6, GFRA4, ZNF527, BICD2, LYPD4, LILRA2, ZNF586, CA11, TMEM273, MACROD2, DHX34, SERTAD3, GOLGA8Q, ZNF487, DNAAF9, RBBP9, ZNF784, ZNF223, BRSK1, CCDC8, TBC1D2, GALR2, ZNF574, ATP1A3, NARS1, JPT1, ZNF225, DNAH9, ATP4A, VSTM4, DAPK1, ZNF773, ZNF787, TNRC6C, NOMO1, CD177, ZNF284, ZNG1E, MZT2A, MFGE8, BIRC5, SLC35D2, TBC1D20, ZNF667, VSIG10L, BAX, ZNF577, FXYD1, C19orf47, IL11, FIZ1, CATSPERG, IDUA, ADRA1D, HRC, GKAP1, PDPR, ZNF304, NOP53, FAM120AOS, SLC18A3, HSD17B14, HIF3A, FOXA2, IGLON5, CHAT, ZNF710, KCNC3, GAPDHS, KIRREL2, NINL, NPY4R2, SUMO2, STX19, CTSZ, FXYD5, MAP3K3, CTU1, KLK10, KCNJ18, TK1, FCAR, TRMO, CYP2S1, PMP22, SYT15, AKT1S1, PPP1R3D, TMEM94, ARHGAP44, CENPB, MESP2, CABLES1, HSPA12B, LYPD5, TPRX2, KLK3, LGALS7, ZNF534, NECTIN2, VAV3, RBM42, SPATA31A6, FASTKD5, DPRX, SPHK2, LAMP5, HJV, AP5S1, ZNF383, GAS1, ST6GALNAC1, ZNF175, ZNF732, KCTD1, FFAR3, IGFL3, SPATA31D4, EVPL, DUXA, ZSCAN1, ZNF628, EPN1, CNTN5, ZNF343, BCL2L12, LGALS13, ATP5F1E, ATAD1, CYP2A13, GALK1, SLX4IP, VASP, PSG5, OR4C45, CEACAM19, RPL28, WDR62, BLVRB, FCGRT, TEX10, CGB5, FADS6, OR4C5, WTIP, ZBP1, GRIK5, MAG, ZNF92, RNF20, SNPH, CD22, SNAP25, ZNF543, ZNF529, QPCTL, PPP5C, PGAP4, INTS2, ZNF234, OR4X1, GMFG, NOP56, CNTN4, ZNF331, TBC1D17, MRPS12, BLTP3B, CYGB, GABRG3, RPS5, FAM25C, C2CD2L, GDPGP1, KIZ, CEP95, ZNF614, ARHGAP33, GPR32, SMIM5, KIR3DL2, NDUFA3, SIRPD, OR4B1, CEACAM4, OSCAR, ANGPT4, GP6, QRICH2, BAZ1A, ZNF649, PPP3R2, ZNF613, GRIN3A, KIR3DL1, NPIPA5, SLC2A3, CADM4, ZNF146, TMEM145, ZNF324, TMC8, RAD21L1, C19orf73, SIPA1, CST3, CLPTM1, DMKN, ACP4, EEF2KMT, ZNF320, RIN2, ALDOB, ZNF484, PGLYRP1, PRXL2C, IFIT2, CST9L, CCER2, CHL1, CHPT1, ADPRM, GATA6, AKR1C3, TMEM72, TMEM235, CCDC178, SLC24A3, LRFN3, EHD2, SELENOV, ZIK1, NHERF4, MED25, MVD, KCNK7, SIGLEC1, IPPK, CRLS1, NR4A3, BCAT2, CLC, MAP2K4, IFNL2, RAB6D, RHBDF2, GARIN5B, ZNF112, FFAR1, DHRS4L2, RMC1, MRPS26, ZNF18, TRIM28, PABIR1, LIPA, ARL13B, STAB2, GPRC5C, ZNF347, CEACAM3, AUH, LENG9, SLC15A5, NAT9, ZNF610, SHISA7, CST11, ZNF850, KCTD2, CTSV, MIF4GD, TRPM4, CPT1C, APBA1, LITAFD, TTYH2, A1CF, COL15A1, ANXA8L1, SECISBP2, GAS2L3, KIR2DL1, CEACAM8, NAPSA, CEACAM1, BCL9, RSPO4, FKRP, CKM, HEMGN, APCDD1L, PAFAH1B3, SLC38A12, DEDD2, ZNF45, DPY19L2, VPS11, ZNF776, RET, MRPL38, SNRPN, ARHGAP22, IDNK, NLRP8, TVP23C, CCNE1, IL4I1, SULT2A1, A1BG, ZNF160, NCBP1, MMRN2, SLC6A16, OVOL3, MRPS7, SULT2B1, PPP2R3C, ECM2, VRK3, FOXJ1, AKT2, RFPL4AL1, NR1H2, MXRA7, CGB1, CGB2, ANKRD35, IRF3, IFNL1, HYOU1, TMEM132C, PTAR1, RUVBL2, CENPP, LILRA5, C9orf85, UBALD2, ISOC2, HSPB6, SLC25A19, CST9, SLC5A8, IFNL3, ZNF749, ZNF816, KIF27, ZNF616, SPACA6, PTPN20, RORB, MYPOP, RAB22A, CABYR, TMEFF1, ASAH2B, ZNF575, LIPE, ERCC6L2, METTL22, CEACAM18, RCN3, CAPNS1, ZNF805, SYCP2, GNA13, GPCPD1, ZSCAN18, ORC6, CD79B, GOLGA8R, LIG1, GNAQ, TARM1, LSR, COX7A1, ELAC2, RINL, CD93, PPIAL4G, C20orf96, MIPOL1, SPATA31A7, CCDC9, FUZ, PLA2G4C, POP4, CALM3, SIGLEC12, CD160, TMC6, TMEM186, SSTR4, PRKCG, ITGB4, ZNF302, CRNKL1, ZNF180, ZNF155, SLC25A45, ZNF497, MEGF8, PPP2R1A, TVP23C-CDRT4, PSG4, GRIA1, TEAD2, HDIP1, PMM2, DEFB129, KIF13A, KIF7, RBM8A, ZNF675, PMEPA1, MIMS2, PHLDB3, ZNF367, SEMA4B, ZNF324B, EGLN2, METTL23, GABRB3, SEMA4D, ALG2, ZNF492, DEFB127, KAT14, TCF15, KASH5, PSG7, GJA8, CCDC180, VSTM2B, TMEM230, PRKD2, B9D2, KPTN, KLK1, ZNF404, PSENEN, ZNF229, DTD1, PEX11A, TMEM91, PGS1, ZNF480, C9orf40, GPHRB, IARS1, IFIT3, ZNF585B, FCGBP, NMRK1, ZNF730, PRND, C10orf53, MRPL58, FXYD7, RNF24, C19orf12, NDUFAF5, TEKT3, OR4F15, TRIM14, RASSF4, SLC22A31, ZNF736, CGB8, FGFRL1, APLP2, C19orf33, RPS16, TFPT, CACNG7, SCP2D1, IL17C, PSG1, ZNF417, ZNF233, SIGLEC10, OMD, CYP2A6, PANK2, ZNF550, WDFY4, MYLK3, ALKBH6, PSG6, CLASRP, ERF, WASHC2C, CDC25B, PEG3, CAVIN4, IMPACT, SLC27A5, PPP6R1, TUBB1, KIR2DS4, SIGLEC8, RPS19, MSMB, UTP20, STK35, DMPK, SBSN, UBE2O, SUSD3, DRAM1, CDH26, TJP2, DEPP1, CGB3, CNTNAP3C, ANKS1B, SLC17A8, ZNF473, NTRK2, NFKBIB, ZNF337, RASGRP4, FOXD4, TMEM86B, ZNF766, NCOA4, ZNF585A, IMMP2L, ATF7IP2, FXN, GRIN2D, DACT3, KCNK6, RAE1, ERN1, MYH3, BMS1, KCTD8, ZNF254, CDH15, C19orf84, NUP37, ZNF728, FERMT1, CD33, PSG8, MBD3L2B, MZF1, BARX1, IGFL4, ZNF793, SYNGR2, CARD8, PAK5, CST7, KLK13, ZNF32, ZNF221, CST1, PCNX3, MBL2, NKPD1, TIMM23, ZNF829, SYMPK, FBXW10B, TRAPPC2L, FTL, FAM25A, AGAP6, OTOR, DDRGK1, USP36, NANOS2, NPAP1, PSMC4, FUT1, NBPF14, STX17, ZNF552, SERTAD1, ZNF568, TIMM50, CCDC106, PAF1, ZNF132, SCGB2B2, XPA, ZNF723, PRX, DZANK1, WASHC3, APRT, CDT1, ZFP82, ATP5PD, FANCI, NPIPB4, ACP7, TMC4, CCNP, ZNF718, TUT7, KDELR1, GARIN5A, PMCH, SMARCD2, ETV2, EID2, CEACAM7, NXNL2, GDA, SACK1E, SIPA1L3, POLG2, AGAP9, SLC35D4, WAPL, COX6B2, CLIP3, CSH1, PROSER3, ZNF576, RASGEF1A, AKR1C8, FOXD4L3, CFAP61, PET117, RNLS, KIR2DL3, ECH1, USP7, AQP4, PRODH2, ZNF536, FTSJ3, CHGB, ARHGAP11B, MGAT5B, ZNF260, GGN, ZNF816-ZNF321P, CTCFL, HID1, C1QTNF1, MINPP1, NFIL3, NUP155, FAM217B, FAM187B, LIN7B, SYK, USF2, SYT15B, ZNF724, ZSCAN5A, MCM8, NIPA2, OCA2, TDRD7, FAN1, OR4X2, SCN1B, KLF9, GPI, RHCG, CD300LD, TRIM65, RELA, TTC9B, ARHGAP35, SAP30BP, KIF19, CARD19, PTPDC1, CACNG6, LILRB1, POTEE, NEDD1, SNAI3, NLRP9, ABHD2, ZNF114, GDF10, TMOD1, ZNF676, ZNF813, RASIP1, ANKRD29, SPATA31A1, CD300E, MESP1, BICRA, ANXA8, CDRT15, BTBD3, AP2A1, CTSL, OVOL2, TEX101, ZNF540, GALNT10, C16orf89, CIB1, FAM114A2, ZNF726, DMWD, PAPSS2, PIAS3, IGFL1, SS18, FPR2, ZC3H4, ZNF460, ZNF208, TGFB1, POLD1, MED29, PRR12, BCL3, S1PR3, ETHE1, SEC61B, RIOK3, SPATA31D1, PMIS2, ZNF727, CSHL1, PDYN, TXNIP, NAA35, OSTF1, ZNF418, ZBTB32, MAP4K1, TOP3B, PCNA, SCAF1, NLRP4, OR4A15, ZSCAN22, PSMC5, SLC26A1, PRKAB2, TMC1, LRRC37A3, ANTXRL, NSUN3, SLC37A4, PAH, JOSD2, SRSF2, APLP1, PLAUR, LAIR1, FRMPD2, C19orf85, TMX4, RPS9, ZNF345, C19orf18, ENTREP1, VPS16, IGSF6, CST8, ASAH2, ZNF181, TIGD3, THBD, CSH2, PNKP, ACOX1, ZNRD2, ZNF772, ZNF570, SIGLEC7, ZBTB44, SPTLC3, IQGAP1, NCCRP1, FXYD3, DCAF7, DPF1, ST14, ZNF285, ARPIN-AP3S2, GCNT1, DKK1, MYH2, LILRB2, SLC16A12, RRBP1, BTBD17, ZFP14, PAK4, CBLN4, NUCB1, CST5, HAPLN3, ERCC6, FAM177A1, PNMA8A, TRIM48, ATP10A, RNF166, BAAT, LMTK3, TSTD2, CHRNA7, CARHSP1, TUBB3, KIF16B, AANAT, ZSCAN5B, ABAT, RTN2, C5AR1, POLG, EXOC3L2, HSD17B3, ZFP28, CEACAM5, IFIT1, GRAMD1A, CLEC11A, LIPN, TRMT6, SNCG, MED13, TMEM147, EYS, CSTF2T, ZNF735, ACTR6, CDC14B, SUMF1, MAP3K11, TIMM23B, OR4S1, LGALS16, DDX11, ZACN, FOXD4L5, BCAM, TSEN34, CYP2B6, PSG11, HRH4, LTBP4, FAM120A, KLK11, GINS1, ZNF845, FPR1, ZSWIM9, AP3S2, SIGLEC14, TMEM238, ATRN, ATF5, GABBR2, ZNF782, BANF2, ADISSP, ZNF446, PLEKHG2, TOMM40, PTPRH, OR4C16, HAMP, PPM1N, ST6GALNAC2, KIR2DL4, CTAGE1, SPEF1, ZNF780B, SPATA31C2, RUMY4, CKS2, NUP62, WRN, GRB2, STX16, IRGQ, SNRPB2, ZNF350, RYR1, PIH1D1, PLEKHA4, DDX42, MRPL50, NDN, TMEM143, SHISA6, PVR, AXL, H3-3B, FAM89B, OR4A16, ITPA, NXT1, MILR1, KLK5, TTYH1, MAMDC2, RTF2, CIC, RNF225, PRRG2, TEX2, ZNF865, MYH14, ZNF274, ZNF468, SPATA31D3, OGDHL, PSG9, DNAI2, HNRNPF, ZFAND5, FDXR, PARG, VN1R2, SGMS1, OTOP3, HAUS5, PTH2, LIN37, GALP, ESCO1, AURKA, PABPC4L, ZNF606, ACSF3, ZNF665, UPK1A, GPR42, SMURF2, OPN4, TP53TG3B, ZNF528, PRELID3B, FBL, SACS, KCNN4, LGALS3BP, PCK1, SNRPD1, ZFP30, C19orf81, RABAC1, SNRPA, RNF115, ABCG4, GOLGA8H, ZNF544, GGTLC1, SMG9, ZNF416, STRN4, GPR142, SCYL1, ZNF814, PRUNE2, SRRM5, ERCC1, ZNF835, DKKL1, GFY, ZNF681, LIPM, NGRN, PTOV1, ENGASE, EBF4, ZNF658, SHANK1, ATP8B1, SRGAP2B, POLR3GL, FOXE1, ZNF701, PHF2, KMT5C, OTOP2, ZNF226, SPIC, ALG10, CDR2L, PPP1R37, LTBP3, LEUTX, SYT3, TRPM6, VPS13A, CHD1L, MSANTD3, CDK3, ZNF419, SPON2, ANXA1, IL40, KRTDAP, KLK12, MIA, ZNF875, USP29, FGD3, SRP54, ZNF837, APMAP, LHB, CBL, SIRPG, CD37, TTC39C, SIX5, MAPK8, RNF212, SYCP3, IKBIP, AP2S1, MAP3K10, ZNF582, ZNF671, SPTLC1, RLBP1, PRR29, ENTPD6, ZNF567, CANT1, ZNF587, SCYL2, ISCA1, HINFP, ZNF600, SBK3, B3GNT8, LILRB4, DEFB126, ALDH1A1, FRMD8, TMPO, CASS4, SLC52A3, ZNF573, SOX9, MFSD11, ZNF778, CA10, NANS, FXYD4, WDR93, HSPBP1, RPL18, SIGLEC5, DIRAS2, ANO4, MBOAT7, MEIS3, ZNF530, NAA20, SELENOW, LAIR2, GLUD1, SPIB, IGFL2, LRFN1, CYP2F1, CTU2, MTMR10, CEP78, ZNF551, C20orf141, ZNF432, FKBP1A, VN1R4, AKR1C2, SIRT2, LIPF, GRIN2C, ODAD1, NKX2-2, ABHD12, ZNF546, NUP85, ZNF607, DLL3, ROR2, ZNF256, KIF2B, CGB7, PRKN, LIM2, SPTBN4, ETFB, ZNF584, SHLD2, RBP3, PSMF1, NBPF12, TRAPPC2B, PPFIA3, NAPA, GALNT12, ZNF99, LIPK, IRF2BP1, ZNF329, MARCHF8, JAG1, FOXB2, PRPSAP1, CRX, TNNT1, PSAT1, TRIM64C, FANCC, ZNF135, OTOA, ZNF565, ZNF841, RBFOX3, CYTH1, MYH1, WASHC2A, KLLN, PROKR2, SLC1A5, ZNF444, NELFCD, TCF25, H2AX, PPP2R5E, ZNF257, MC1R, CYTH2, ZNF680, FBXO46, NKG7, OXT, UBE3A, SNX5, WDR70, OR4C12, CNOT3, TMEM238L, ZNF222, RBCK1, LGALS14, ZNF581, KLK2, TMEM220, EDDM13, SBK2, CDC42EP5, ZSCAN4, TSHZ3, SIGLEC6, PLCB1, EID2B, THAP8, FOXD4L4, NOL8, BSPH1, ZNF524, IGSF23, SYT5, HNRNPL, ZNF83, OSBPL1A, CPXM1, WDR87, NKX2-4, TMEM175, ZNF485, ZNF510, RASSF2, VAPB, CH25H, AGTPBP1, ZNF154, PRKG1, ZIM2, U2AF1L4, LYPD3, CCDC61, SARS2, TMEM150B, TMEM160, UNC13D, NUMBL, TMEM114, NTF4, MYH4, INAFM1, SLC16A5, TMEM132D, GPRIN2, TEN1, CYP2A7, CNTNAP3B, USH1G, JMJD6, SYNE4, CEMIP2, GABRA5, ERVK3-1, WBP2, GSK3A, CAPN12, NTRK3, PIK3R5, SMIM17, ZNF134, SNRPB, ACSS1, ZCCHC3, HCST, NBPF9, ZNF66, CFAP95, LGALS7B, ERICH4, C9orf57, NANP, ZNF71, LRRC4B, ZNF611, TGFBR1, BBC3, CYBA, RDH13, HAPSTR1, TRIM51G, ZNF790, SAMD4B, KLK8, ACP6, SMC5, GEMIN7, RFK, SCO1, SSC5D, ZNF283, ZFAND4, SPRED3, SRXN1, HS3ST3B1, TUBA3D, MC3R, CCDC74A, ADAM33, ZNF8, NTN1, BMPR1A, RAB4B, HIPK4, XRN2, TRIM16, B3GLCT, CORO2A, ZNF792, PANK1, GPR4, CXCL12, KCNJ14, DHDH, OR2AG2, TULP2, AKR1C1, LGALS4, NLRP5, SNRPD2, EIF3K, GNRH2, ACTMAP, VN1R1, ZNF470, UBE2S, SEPTIN9, SPIN1, CD79A, ZNF808, ZNF548, NPEPL1, TBCB, LLGL2, DYRK1B, OPA3, MGME1, URI1, PRNP, RPS25, FOXA3, CD300C, ZNF580, POLR2I, LENG1, OR4C3, MEIOSIN, NPY4R, POLR3C, PLIN1, ZNF22, DNAH17, NPAS1, SNRNP70, FPR3, PCED1A, RALGAPA2, PIP5K1B, PLCB4, CBLC, ANKS6, OR4C13, SEC14L1, TP53TG3F, NAT14, DMAC2, SDHAF1, APOC4, KLK6, CBFA2T3, GZF1, VSTM1, ZNF549, TIMP2, NFKBID, CFL2, CDK20, DEF8, RAB37, ERVV-1, NLRP2, GYS1, SYNDIG1, TMC2, ZNG1F, ZNF382, ADM5, UNK, GARRE1, HNRNPK, PIEZO1, ZNF91, ZNF264, ZNF521, DNAAF3, DDX5, ZNF471, NLRX1, SNURF, ACTN4, EMP3, LENG8, PLPPR1, SLC71A2, SPATA31E1, LILRA4, CEACAM21, TMEM74B, SIGLECL1, DRC12, GRIN2A, FBXO17, KLK4, OR4A5, SIRPB1, KLC3, ZNF230, LGI4, WNK2, ZNF774, EXOC7, UBQLN1, ZNF488, NOVA2, TYROBP, LILRA1, ZSCAN5C, DOCK8, KANK1, TLE1, TSEN54, SYCN, ADIRF, ZNF211, HS3ST3A1, IFIT1B, FAS, TRPM1, SLC28A3, GADD45G, ERVV-2, BLOC1S3, ERLN, NAPB, ARHGEF1, RELB, PLEKHF1, TPRX1, PIRT, CD300A, STRADA, TASP1, LAMA3, SDCBP2, GIPR, COX6B1, EXOSC5, RECQL5, RPSA2, CARNMT1, SPACA4, ZNF189, TMEM190, ROCK1, FFAR2, OR13A1, TRPM3, RNASE2, PPIAL4F, NUTM2F, INSM1, MAVS, MYBPC1, HPN, MYBPC2, ALDH16A1, ELSPBP1, CSTL1, SHC3, BFSP1, ASPDH, GOLM1, AFMID, ANP32B, GNAS, SEC23B, ERFL, CABP5, CACNG8, LILRA6, APOC2, SEL1L2, AOPEP, NFATC1, CCDC97, TGM3, PSG3, SUPT5H, RRAS, ZNF133, SLC8A2, ZNF765, FBP2, ZNF541, ARMC7, FAM110A, COX10, SIRPB2, RBFOX1, PGM5, CHMP2A, PAX1, TAF4B, FBP1, CSTF1, HAS1, PTGIR, IDH2, LIMD2, ABHD17B, PREX1, IGFLR1, RBM38, CD300H, TSLIG3C, FOSB, ZNF98, ZNF28, CEP295NL, SPOCK1, OTUD7A, UBOX5, FOLH1, PHACTR3, VSX1, MAMSTR, LILRB5, ARL1, XRCC1, ANKEF1, DRGX, NOSIP, MYH8, C9orf153, MFAP3, TP53TG3E, EHBP1L1, GARIN6, TTLL13, ZNF583, SAE1, PDZK1, NUTM2A, DPAGT1, CST2, KLK7, MKKS, ANKRD22, ERCC2, CYFIP1, ANKRD60, ZNF415, NUDT17, ALOX5, TICRR, TRAPPC6A, ITGA10, KMT2B, PCSK5, SMIM26, ERP44, KIF20B, ZNF296, NPC1, LIX1L, EMC10, ZNF587B, PLD3, CLDND2, ACTA2, COQ8B, QNG1, PUM2, ZFP36, PINLYP, PPP1R14A, TACO1, AURKC, OGN, TRIM49B, SLC23A2, IZUMO2, TOX3, NSFL1C, ZNF880, INVS, DEFB131A, SHLD1, TMEM239, SYNGR4, HABP4, TTC17, LZTS3, ZIM3, NTN5, DHFR2, BMP2, EDN3, API5, DEFB132, PABPN1L, SCN4A, AVP, IGF1, CNFN, RPS11, SLC15A4, NCR1, TMEM252, SLC4A11, RNASEH2C, CSGALNACT2, ZNF780A, IRGC, DEPDC4, ZNF569, ZNF17, GALNS, ASCL1
